Gene lists read by software from the paper's tables and supplementary files (Rummagene). Names were converted to human gene symbols, whatever the organism studied; row order is not kept.

Genes (103): TSC1, SRRM1, ERLIN2, NAP1L1, GOLGA7, GRSF1, FOXN2, UBR5, YPEL1, PDYN, KMT5A, BACH2, KLF4, MIDEAS, KIF3A, SOX10, SLC25A53, RAB3B, NDFIP1, DCP2, CLPP, GIGYF1, GPR135, TBL1XR1, FLRT1, SUSD6, GTPBP2, CNOT6L, CACHD1, CTDSP1, SLC71A2, QTRT2, EPN2, HSDL2, SZRD1, CA5B, DOLPP1, CBLN2, ESRRG, KRAS, ARK2C, CEP170, GLRA2, PPP3CA, KLHL6, FRYL, DEDD, MTURN, FAM168B, EYA4, SUFU, FUBP3, RBM47, CUL3, SRSF8, TP53INP2, CA7, DDX3X, EREG, MLEC, SPTLC2, FXR1, RERG, FEM1C, TBC1D20, PC, PIK3R1, EIF5A2, DLGAP2, PLEKHB2, CNOT6, LRP6, ERP44, SH2D4B, FOXP4, IP6K1, PHC3, MMP14, EDNRB, MAP9, PFKFB3, TCF4, CGNL1, MAP4, LMX1B, FBXO34, CREBZF, CTBP2, ERICH3, BCL7A, MLLT6, RBFOX2, ETV1, CPEB2, SF3A1, CDH10, FNDC5, OLIG2, KIT, BRWD1, PURB, GRIK3, UBE2N
Column: NIHMS323367-supplement-9.xls-miRNA_target-X51
Caption: more positive siRNAs (confirmed hits); Green, genes with <2 positive siRNAs. See Supplementary Tables 2–**8**

Genes (99): ZBTB1, CRKL, EOMES, FBXO45, CPEB4, CNTNAP1, TRAPPC14, FAM120C, CACNA2D2, KDM2A, OLIG3, KSR2, GPAM, SGPL1, GPRIN3, MEX3B, BARX2, RAB6B, SIDT1, UST, SHANK2, MAP4K3, RCHY1, CDC50A, BTF3L4, SRGAP3, MAPT, CUL4A, FURIN, TEAD1, TMEM229B, PPP1R1B, TBX19, PLAU, SLC39A10, FNIP1, WDTC1, NBEA, RMND5A, FNDC8, KLHL20, H2AX, SUCO, DCAF5, ETV6, MAP3K20, PHF12, IKZF2, ESRRA, GALC, SPRED2, SSR1, BCR, CACNA1E, PITX2, CALM1, DLX1, CTNNA1, FRS2, NF1, UTS2, SNX18, RNF213, GTSF1, PPP6C, EOGT, KLHL28, TRIM59, H3-3B, GNB1, RFLNB, CHMP2B, GMEB2, HIPK1, DDX3Y, ESRRG, CNR1, NCOA7, JCAD, E2F3, LIMA1, DNAJC14, CEP68, TACC2, PIK3R1, MGAT4A, LEMD3, CTNND1, FZD4, FGFR2, RAB40C, ELOVL6, QTMAN, MSI1, DDAH1, CCDC126, MECOM, CHD4, PRRC2B
Column: NIHMS323367-supplement-9.xls-miRNA_target-X52
Caption: more positive siRNAs (confirmed hits); Green, genes with <2 positive siRNAs. See Supplementary Tables 2–**8**

Genes (96): DMBX1, LAMP5, TNRC6B, COBLL1, CSDE1, SLC22A3, HIP1R, RARA, FOXO1, HARS1, SNX30, CHSY1, CALM1, HNRNPR, NLK, COL6A3, CADM2, TNFRSF21, SHC4, CTSB, MXD1, EMID1, PLEKHO2, VKORC1L1, THRA, PIK3R3, PLEKHA6, H3-3B, EBF3, PODN, FAM110B, HEPHL1, BCL11A, CPEB3, RBM47, EZH1, CCDC6, PRDM1, INA, TEAD1, SELENOT, KL, TBC1D25, RO60, WBP1L, CALML4, TVP23B, ZNRF1, DSEL, GDI2, SLAMF6, MANBAL, RRP15, PRSS8, CHST3, CHD2, GALNT16, KDM5C, CUL3, NOVA1, FZD5, XKR6, GMFB, LMX1B, EXD1, TAFA2, DHODH, USF3, MIER2, PCNX1, FOXP2, CREBBP, NALF1, DDX6, PLAG1, STIM1, SAMD4B, MACIR, KPNA6, CAP1, FLI1, MFAP3L, FBXO9, ETV1, SMAD2, HAPSTR1, ZCCHC14, MEF2D, HMGN2, GABRE, ZIC4, TET2, FOXG1, CYB5R4, BDNF, RNF180
Column: NIHMS323367-supplement-9.xls-miRNA_target-X53
Caption: more positive siRNAs (confirmed hits); Green, genes with <2 positive siRNAs. See Supplementary Tables 2–**8**

Genes (95): PRR12, UBALD1, CPEB4, TMEM47, SLC23A3, CAMK2N1, HLF, HBS1L, RGS4, CAMK2G, HYCC2, ZC2HC1C, SOX17, NT5DC3, ISM1, CREBL2, HNRNPA3, PDE5A, MCFD2, HSPA12A, SLC2A3, S1PR1, FOXJ2, VAV2, MMP15, MKNK2, GDAP1L1, MIB1, CACUL1, PLCB4, THRB, CLASP2, CSMD3, CUL4A, VEGFA, ENTPD1, LRRC1, BRINP3, WDR45B, RERE, FAM120C, KDM6A, NCS1, CUL4B, GID4, KATNAL1, GPR158, HSPA13, LANCL1, HMGCR, NUFIP2, HIC2, ONECUT2, CHD9, GIT1, SAMD12, SKP1, NBEA, CORO2B, PPP1R3B, TSC1, PTAR1, BFAR, CAPZA1, HRH1, HMGB3, DYRK1A, SLC31A1, FAM91A1, CIC, MRTFA, LAT, PSD3, KIFC2, TEAD1, BCL11B, WDR82, EDEM3, SAMTOR, DIRAS2, JAK1, CASC3, GRIA3, FRS2, NOCT, DNAJC6, MEIS2, FBXW7, FAM133B, CPD, DAB2IP, SS18L1, PLEKHH2, ZMIZ1, RBBP4
Column: NIHMS323367-supplement-9.xls-miRNA_target-X54
Caption: more positive siRNAs (confirmed hits); Green, genes with <2 positive siRNAs. See Supplementary Tables 2–**8**

Genes (98): TM9SF4, METAP1, CTDSPL, PSD, TSPYL5, LRRC59, RGL2, FAM117A, BCL2L11, NSG2, RIPOR2, MFHAS1, GSPT1, DLG2, HNRNPA3, CRELD1, FAAP100, FOXP1, SRGAP3, GLI3, SEPHS1, CBX6, KLF12, PPP3CA, EEA1, SATB2, JKAMP, CAMSAP2, ENTPD4, CYRIB, GRIK3, HMGXB4, HTRA3, YAF2, KDM5B, HNRNPF, SLC39A10, DCP2, FNDC3A, RHBDL3, ICA1, LRP4, DDIT3, CRTC1, KMT2C, KNL1, UQCC1, E2F2, TANC1, TIMP3, NALF1, BHLHE41, AFDN, IGF2, CPEB4, FAM133B, SHROOM3, ZNF280C, GALC, ZDHHC8, HMOX2, CITED2, SMPD3, PRPF40A, CHST15, CAMSAP1, PTPN11, LIN28A, NCOA1, IGF1R, PLEKHB2, OVCA2, ONECUT1, SMARCC2, RAB5C, ZC3H6, JPH3, C2orf69, RYBP, CPLX2, MPI, FBXO21, FJX1, GGA3, KCNC1, CLCN5, SLC23A2, PHF20L1, DIXDC1, DCP1A, ZC3HAV1, EBF1, FAM168B, MMD, PCMT1, CDK19, UTY, CAMTA1
Column: NIHMS323367-supplement-9.xls-miRNA_target-X55
Caption: more positive siRNAs (confirmed hits); Green, genes with <2 positive siRNAs. See Supplementary Tables 2–**8**

Genes (96): MME, SPRY3, UQCRB, ARAP2, MLEC, GOSR1, PPP5C, DCLK1, MTMR2, CELF2, RNF144A, NKX2-8, EBF3, EGR3, HNRNPU, FHIP2A, AGO3, COL1A1, SEC24C, CCDC138, RAB14, RAB7A, LDLRAD4, CC2D1A, FAR1, GAN, NAV1, MVB12B, ADGRL1, NEBL, ZIC1, ZMIZ1, ZNF592, ZBTB34, IRF2, PALM2AKAP2, MIEF1, RAB22A, TNPO3, GRM5, HTRA3, PNRC1, ZNF385A, KDSR, FAM53C, LRTM2, MAP2K7, DRP2, CREG1, CBFA2T2, SDC4, MINDY2, CSDC2, CREBRF, TBC1D8, DLC1, BEND4, SSX2IP, FBXO3, DDX3X, ICA1L, DERL2, CAMTA1, PDCD6IP, SNCA, RCOR1, JARID2, MPZ, DCAF7, RHEB, HSPA13, MGAT3, FNDC3B, KANK4, FBXO42, PANK3, GLRX5, SPTSSA, GSPT2, SHANK2, GALNT7, DDX5, MTMR12, CILK1, BCL6, MMS19, EPHA10, HMGA2, CSF1, TMEM132B, LIN54, CLOCK, PTGFRN, BMP8A, SPOPL, CUL3
Column: NIHMS323367-supplement-9.xls-miRNA_target-X56
Caption: more positive siRNAs (confirmed hits); Green, genes with <2 positive siRNAs. See Supplementary Tables 2–**8**

Genes (91): DENND1A, CCDC17, GLUL, MSI1, NAA15, FGFR2, PRDM1, COL24A1, PFN2, GLCCI1, RAB11FIP5, FOXO1, R3HDM4, FRMD4A, KDM5C, KCTD9, MAPRE1, SS18, MNT, DEXI, TNRC6B, MAP3K9, SSH2, FAM91A1, CILK1, SPTBN1, SYNGAP1, REPS2, TET3, DBNDD1, PDHA1, HAPSTR1, SORT1, CCNJ, KCNJ14, CANX, BCL7A, MARCKS, NLK, KHDRBS1, USP16, MYBL1, DCP1A, CSNK1G1, SCAF8, RABEP1, CEP170, BSDC1, DTX1, MN1, NNAT, HOXC13, ELAVL3, MTURN, NEK6, FBN2, SLC4A4, CTDSP2, ING5, SMOC1, FBXW7, NCOA1, ELAVL1, CCNB1, TSC22D3, RBPJ, CYRIB, CYLD, FIGN, HOXA11, CCDC25, LMO4, GRID1, POM121C, LRATD2, KATNIP, CLSTN3, HMGN2, DEK, HBS1L, KCNA1, SREK1, JPT1, JAZF1, ERBB4, DLG1, RICTOR, YWHAZ, RAP1GAP2, ELOVL2, PPFIBP2
Column: NIHMS323367-supplement-9.xls-miRNA_target-X57
Caption: more positive siRNAs (confirmed hits); Green, genes with <2 positive siRNAs. See Supplementary Tables 2–**8**

Genes (92): GNG12, TARDBP, TRPA1, ST6GALNAC6, ICE1, DNAH11, CLTC, SLC30A8, MED29, HNRNPC, REEP3, ETNK2, KCNC4, GAS7, FRS2, IGFBP5, RBM7, CD109, SGCD, INPP5B, BTG2, MED1, MACROH2A1, RHOBTB1, LSM14B, PHC3, NECAP1, ZHX3, RSBN1, PPP2R1B, FUT9, SORCS3, FCHO2, TFEC, CEP55, CD47, BCL9L, EPN2, VGLL4, RFFL, NUP210, DCP2, KCNA1, DTX4, CPD, PADI1, FOSB, CMTR1, FLRT2, PRKAR2A, FGFR1, NAB1, SYT9, DCBLD2, RASGEF1A, SLC8A2, GSE1, ZFHX3, PPP1CB, DEXI, RBFOX3, JUND, DIP2B, RNF38, DCUN1D4, E2F5, HMCN1, MIS12, NPTX1, CCND1, ARFGEF3, U2SURP, ENAH, GLS, SMG8, MRPS25, CAPRIN2, CYP26B1, TMEM259, NFIA, SAMTOR, CCNL2, STK24, EPB41L5, FBXO41, CTDSP2, PDPN, MYO18B, HOXD10, NAA40, FBXW7, HNRNPU
Column: NIHMS323367-supplement-9.xls-miRNA_target-X58
Caption: more positive siRNAs (confirmed hits); Green, genes with <2 positive siRNAs. See Supplementary Tables 2–**8**

Genes (91): OAS3, INSIG1, DCUN1D4, HSDL1, ECE2, ZNF395, CASD1, PRDM16, DICER1, DCP2, SATB2, FNBP4, SPCS2, STK4, KIF11, MKNK1, CDK19, PDS5B, RPS6KA3, ETV6, CLCN4, CPM, CD163, TAPT1, CHD5, MBNL1, PTGIS, MTF2, IGF1, KIAA1549, GARRE1, FKBP5, E2F3, C1QTNF6, ESPN, SLC40A1, FUT9, ZNF365, REPS2, BTLA, KAT7, SDC4, SHANK2, MARF1, SMARCD1, HOXA10, HMGCLL1, DNAJC8, DALRD3, TIPE3, GMCL1, RHOB, SUSD6, GPR85, EPC2, FGD4, CCND2, SRGAP2, IKZF2, GATAD2B, GCNT4, ARK2C, YWHAG, CUX2, CABLES1, ST7L, RFTN1, NHLH1, PRR12, LGALSL, PADI2, FNIP1, EPS15, MYH9, BICD2, NUS1, INTS6, DCX, NFYA, CNTFR, TSHZ1, NFAT5, DHX40, FBXW7, PHF21A, NDST3, NREP, KCTD15, FOXO1, DIS3, TGOLN2
Column: NIHMS323367-supplement-9.xls-miRNA_target-X59
Caption: more positive siRNAs (confirmed hits); Green, genes with <2 positive siRNAs. See Supplementary Tables 2–**8**

Genes (89): EBF4, KLF12, FRMD5, EDEM1, TSPYL4, TAGAP, SNX1, SRGAP2, GNAI3, DDX6, KCNMB2, RREB1, MTMR3, DIRAS2, FLNC, SH3GLB1, PLCD3, SRI, PDLIM2, CDH13, GGA3, NOL4, CLCN5, SLC26A7, NAV2, GIGYF1, CDC42, IPO5, TBX18, HAND2, GID8, RNF41, DEPDC1B, NEGR1, CPSF4, KANSL1, PTGR3, CADM2, SLC30A8, NFYB, NECAB1, CORO1C, IGF1, PRKCE, RAP2B, ITSN2, RPS6KA3, DCX, CAST, DENND11, PTCHD1, ISL1, DPP9, FZD7, DCP1A, STARD3, HSDL1, CCNJ, FOXP1, SEPHS1, ZZZ3, DCLK1, NAALADL2, TNRC6B, MMS22L, FNDC3B, ERLIN2, BID, VSIR, EPHB2, ID3, DLG4, ECPAS, PLXNA4, CHIC1, RNF121, NFIB, DIXDC1, DENND6A, MBOAT2, SNAP91, PCSK2, MRO, MTUS2, ESRRG, ZNF618, PATL1, VSIG1, USF3
Column: NIHMS323367-supplement-9.xls-miRNA_target-X60
Caption: more positive siRNAs (confirmed hits); Green, genes with <2 positive siRNAs. See Supplementary Tables 2–**8**

Genes (88): ZEB2, AVL9, IER5L, CDK14, EVI5, FUBP3, FLRT3, GRIK3, DSN1, KLHL20, REEP6, CDKL2, COX10, MTSS1, PTP4A1, FRMD4A, EPB41L3, GRPEL2, IRF2BP2, ECE1, RPP25, CDH23, TEX261, SERF2, KDM7A, SOCS2, DDX6, DLL1, SSR1, SMARCD2, C21orf91, FOXP1, FOXO4, PATZ1, PCDH9, SLC17A5, DENND4C, HDAC4, GAS7, BMF, MDGA1, TBX3, NIPAL3, NCDN, PYM1, GABARAPL2, FTL, CAV2, UBE2G1, IKZF2, FOXP2, KLF13, NAA25, NTNG1, DIRAS1, CNNM4, KPNA3, PLXNA2, S1PR1, PTGDR, DLC1, RALGAPB, DDX3X, CRCT1, DNAJB1, NUFIP2, USF3, CAMK2N1, SATB1, ITSN1, PSMF1, FAM131B, TOB2, LANCL2, ST18, CDC23, SNRNP70, C6orf62, MYCBP, GLCE, CHST1, RNFT2, TBC1D20, ETF1, POLR2J3, ETV1, TSPYL5, NCOA2
Column: NIHMS323367-supplement-9.xls-miRNA_target-X61
Caption: more positive siRNAs (confirmed hits); Green, genes with <2 positive siRNAs. See Supplementary Tables 2–**8**

Genes (90): PTPRT, PTTG1IP, GARRE1, EFR3A, GORASP2, EPB41L4B, RETREG3, DLG3, ITSN1, ABRAXAS2, MEF2D, CPEB4, PCGF5, KCNMB2, CDK19, HABP4, CELF3, KRT34, NFAT5, DPY19L3, ETS1, UNC45B, KPNA3, ISX, KLHL3, PDE4A, SSR3, CNOT6L, LCOR, CHD2, JPH3, NLK, CEP120, NAA15, ERG28, SLC25A22, GABRB3, DNAJB5, BTBD7, FRY, SAMD12, UBE2Q1, PDE4B, FOXP2, KDM5B, SGMS1, FUBP3, FURIN, EDA, GK5, MYT1L, HNRNPH3, CDKL2, CRY2, VIRMA, OCRL, FZD3, SATB2, XKR6, SMNDC1, YIPF5, CAMTA1, SOX11, DYRK2, FZD5, KIF1B, HELZ, TENM1, CIT, LANCL3, ZFPM2, DIRAS2, TEAD1, TANC2, C5orf15, TLN2, NUDT8, DICER1, SOX4, PHOX2B, VCF1, TRAPPC14, DDX3Y, RAB4A, SAMD5, PRAF2, SRSF3, RIC8B, GNPDA2, IGF2BP1
Column: NIHMS323367-supplement-9.xls-miRNA_target-X62
Caption: more positive siRNAs (confirmed hits); Green, genes with <2 positive siRNAs. See Supplementary Tables 2–**8**

Genes (92): NCKAP5L, KLF12, SLC10A7, KCMF1, IRF2BPL, TRANK1, DDX6, GAPVD1, GSE1, FBN1, ZNF654, PDCD6IP, CDC40, LMO4, GCNT4, ZFC3H1, HLCS, SH2D1A, VOPP1, FAM219A, NAA40, MTF1, GPR158, DTX4, CEBPA, PDIK1L, CNTN3, KRAS, PIP4K2C, DUSP8, NAV1, HMGA1, TNS3, LCORL, OSBPL5, USF2, DOLPP1, PTEN, CLCN6, CTHRC1, BTG2, MECOM, GABBR2, YWHAE, CERS6, SOX5, RAB6A, C5orf24, SPCS2, DDX52, INSIG1, ERC2, FZD7, HHEX, SETD7, GABPA, FAM43A, GALNT7, SH2B3, TMEM200B, DYNLL2, NFIB, YOD1, SATB1, PRDM15, KDM6B, SOBP, PALM2AKAP2, DLG2, CHIC1, ARHGAP35, FAM135B, PSKH1, EFEMP1, KLF13, KIF21B, USP32, RAB1B, RALGPS1, KCTD10, OSGIN2, ELOVL6, CREB3, RIMS4, TET1, CAMTA2, HS2ST1, ZBTB39, KDM7A, PARD6B, SLC25A44, STK35
Column: NIHMS323367-supplement-9.xls-miRNA_target-X63
Caption: more positive siRNAs (confirmed hits); Green, genes with <2 positive siRNAs. See Supplementary Tables 2–**8**

Genes (90): HSPA13, PIK3CD, CEP135, RAB22A, HOXC11, ADGRG2, SH3BGRL, NCDN, HIPK2, PPP3R1, KLHL42, FAM53C, GDAP1, INTS6, GTF3C2, GGA2, LDB3, DLST, WIPF2, RARB, CANT1, RBPMS, PCDH19, ZBTB38, TSC1, PLAGL2, TMEM245, KCNJ12, CTNS, KLHL28, PATL1, GGCT, STX6, ZDHHC18, REEP5, CREBZF, NEDD4, CCDC6, GATM, SPRY3, CNTN4, LIPG, CHORDC1, EDRF1, HMGA2, SNX29, DRD2, GNAI2, F11R, EIF4E, KPNA3, MYO1C, ARFGEF3, NNAT, PDIK1L, SLC24A3, LMO3, PRKD3, NECTIN4, TET2, PCDH17, KHDRBS3, E2F3, G6PD, DVL2, KCNMA1, FBN2, KCMF1, SLCO4C1, SPTY2D1, TRPS1, MIDEAS, YPEL5, SCN1A, DUSP5, GATA3, CLIP1, SLC31A1, FADS1, GAP43, RPS6KA3, LARP1B, AGO4, DLGAP2, DHODH, SSH2, TENT5C, USP6, CDCA7, ERO1A
Column: NIHMS323367-supplement-9.xls-miRNA_target-X64
Caption: more positive siRNAs (confirmed hits); Green, genes with <2 positive siRNAs. See Supplementary Tables 2–**8**

Genes (85): TEAD1, GNB2, DVL2, MVB12B, RARG, ABHD17B, PRRC2B, CLOCK, CTSC, SLC8A3, SYNC, FAM81A, OXSR1, HOOK1, NFAT5, GABBR2, GPR85, GATA6, CHD7, PIP5K1C, KCNK2, LAMB3, ESYT1, HAS3, PTER, KPNA6, ZDHHC21, HLTF, PLXNB2, KCTD12, SOX2, LMNB2, E2F3, IARS1, ZBTB40, TLK1, RC3H1, SNN, RICTOR, PPFIBP1, GHITM, DNAJB1, EZR, REV3L, PAX6, CCL1, SSH2, NAV1, CACUL1, JAZF1, PDPR, PLEKHA2, IGF1R, TTC39A, RTKN2, AGAP2, LDAF1, E2F7, HAPSTR1, KPNA1, REV1, WNT3, ARHGAP32, KLHL9, UBE2I, KIAA0232, CAB39, CAPRIN1, EIF2S3, MACROD2, DIAPH2, COL4A2, CRK, EIF4B, EIF4E3, FBXO11, DNAJC13, NF2, GPM6A, SHB, GRAMD2B, MROH6, ADGRL1, ZNF148, GLDN
Column: NIHMS323367-supplement-9.xls-miRNA_target-X65
Caption: more positive siRNAs (confirmed hits); Green, genes with <2 positive siRNAs. See Supplementary Tables 2–**8**

Genes (86): PLPPR2, CHAF1A, VAMP2, LMO1, ZDHHC18, DNAJB5, PGAP1, ZFHX4, UBTD1, EFNB2, BICRAL, TJAP1, EIF2S3, IFNAR2, NFASC, GOPC, LYZL4, EIF5, TSN, GADL1, RNF44, TLCD3A, KCMF1, MVB12B, LANCL3, FBXO11, HOXA9, CYP46A1, KPNA6, FGD6, RERE, IGF1R, JCAD, GPR107, SMCO4, E2F6, RIPOR2, TM9SF3, CLTC, RSBN1L, CLASP1, SLC16A2, PSMF1, PPP1R9A, NFIX, PSME3IP1, SHANK2, BORCS6, IGSF3, PTP4A1, DNAL1, PKNOX1, PBX3, HDAC4, LSM12, CERS2, MAP2, SNX1, THBD, STRN3, DIP2C, GRIN1, CHD9, ZC3H10, NOCT, SIK2, CDK17, RFWD3, CPEB2, STK40, RMND5A, CASP7, GRAMD4, ERBB4, PPP1R2, GRID1, CTSC, ARK2C, TMEM250, LPP, CACHD1, ESR1, SMC1A, KCTD2, FBXO33, GATAD2B
Column: NIHMS323367-supplement-9.xls-miRNA_target-X66
Caption: more positive siRNAs (confirmed hits); Green, genes with <2 positive siRNAs. See Supplementary Tables 2–**8**

Genes (87): PRPF40A, ZFYVE27, SATB1, PODXL, SNX18, MAP3K2, KIAA1549, RIMKLA, RHBDL3, KCNMB2, CCT6A, NSG1, LMX1A, DPY19L3, NONO, GPR162, HDGF, DAPK1, TMEM260, JAG1, CPEB3, TMEM181, PGGT1B, LARP1, NR1H2, BRINP2, SLC17A7, MAN1A1, EGR3, RUFY3, DCAF10, NYAP2, PPP1R21, VANGL2, ESRRG, ETNK1, PLXNA1, KLK10, DIRAS2, NALF1, S100A14, CLDN22, LAMB3, TLN2, PURA, FGD6, CACNG4, CLASP1, HNF4A, CACNA1C, SLC71A1, SIRT1, STXBP1, EP300, INHBB, IKZF2, DOCK7, TAGAP, LDLRAD4, NSUN4, ELAVL2, CERS6, LYST, PPP4R3A, HOXC8, RFFL, ZDHHC5, IER5L, LRRC1, EBF3, WLS, WWC2, SLC18A1, CNOT6, GIGYF2, CLIP4, FIGN, SRGAP3, KCTD21, MAF, PTP4A1, PTBP1, GAS2L1, PDE4A, TMEM26, FOXK1, GRAMD1A
Column: NIHMS323367-supplement-9.xls-miRNA_target-X67
Caption: more positive siRNAs (confirmed hits); Green, genes with <2 positive siRNAs. See Supplementary Tables 2–**8**

Genes (86): PXN, ECE2, STAU2, INO80, NUFIP2, ICOS, SOCS6, TRPS1, KCNH8, SNTB2, MARF1, PDE4B, XIAP, CPEB4, HMG20A, RAB3IP, GNS, CRACD, VAPA, FKBP3, CAMK1D, SATB2, ZFHX4, HIPK1, VPS25, NALF2, RPS6KA1, MAMLD1, ITSN1, PHC1, CNOT7, E2F7, CIBAR2, TENM2, LASP1, IRF2BPL, MAML1, ZBED4, SKI, DDN, GPR88, PTPRE, MAP1LC3A, DLG2, RNASEH1, PPARGC1A, FRAT1, SVEP1, KIF21B, ETV6, CCDC178, EYA1, DCP2, RNF13, CCDC25, EPB41L1, R3HDM2, BPNT2, KDM7A, MED12L, SCN9A, RIMKLA, ORC5, RUNX1, CDK19, FOXC1, MAPRE1, KPNB1, TMEM26, TBX2, SLC7A1, CNOT1, CLEC4D, CNN1, ELAVL4, HDAC4, GDAP1L1, ZNF609, SLC22A5, BEND3, GTPBP1, SEMA4G, GOLM2, RETREG3, LDB2, EBF3
Column: NIHMS323367-supplement-9.xls-miRNA_target-X68
Caption: more positive siRNAs (confirmed hits); Green, genes with <2 positive siRNAs. See Supplementary Tables 2–**8**

Genes (82): PALM2AKAP2, HERPUD2, MARK4, EXOC5, RNF139, GPM6A, CNNM3, SOX11, CERS2, LIN7C, KCTD20, RPS6KA3, LRRC4, FAM177A1, KPNA1, MAP3K4, RALGAPB, ENTR1, PDE4D, RAVER1, DESI2, WIPF2, MAPK1IP1L, CDKN1A, HNRNPU, RNF138, HCFC1, JAG1, VCF1, TM2D2, CREB5, STX3, EEF1A1, RANBP10, CLSTN1, RAB11FIP1, SLA, TSHZ3, FOXG1, SNX27, MED1, DLGAP2, COL19A1, MED14, KCNA1, FBXO45, CASZ1, PLPPR2, SLC41A1, MACF1, ENTREP3, LMX1A, LRP1B, CAMK2G, SCHIP1, GDF6, YTHDF1, VOPP1, MIDEAS, SET, GSPT1, INTS6L, EPS15, PTPRU, IGF2BP1, CCND1, FAM81A, ACER3, EDAR, SNX24, UBTF, NXT2, HMGA1, KSR2, SLC35H1, PCDH10, ZBTB18, CNOT2, ELF2, DCUN1D4, YTHDF2, FRAT2
Column: NIHMS323367-supplement-9.xls-miRNA_target-X69
Caption: more positive siRNAs (confirmed hits); Green, genes with <2 positive siRNAs. See Supplementary Tables 2–**8**

Genes (82): MBD5, ATG14, HOXA10, PDXDC1, FAM78A, SEMA3G, GRIA1, MRTFB, KIF23, JARID2, SENP5, SOBP, MECP2, CENPO, KIAA1549, LRFN2, HIPK2, RGS6, PCDH11X, FAM167A, RAPGEF1, RP2, EFNB2, ZC3H12A, SUCO, KHDRBS1, SPNS1, SGK3, FAM120A, PHF21A, LARGE1, DNAL1, CORIN, CBL, DHX57, HPSE2, GSPT2, FOXO4, KCNJ12, ENAH, EDEM3, ZFYVE9, GMFB, RAB11FIP3, MAPK1, ARK2C, SNX27, FGFR1, LDLRAD4, SLC4A5, TMEM127, KPNA6, JAKMIP1, SLC12A6, CCND2, FUCA1, SNPH, EGR1, IGF2BP3, YES1, TET1, SINHCAF, RCN1, RANBP2, CNTNAP2, FOXK2, MED26, LHFPL6, CAMTA1, SYT6, HIF1AN, TENT4B, MAPK4, VEZF1, ZNF655, UBE2G1, ERLIN1, FLVCR2, CRIM1, CPEB1, CNR1, DGCR2
Column: NIHMS323367-supplement-9.xls-miRNA_target-X70
Caption: more positive siRNAs (confirmed hits); Green, genes with <2 positive siRNAs. See Supplementary Tables 2–**8**

Genes (82): LRFN1, RNF6, PLEKHA6, EPB41L1, EPN1, KPNA6, CEMIP, HLF, SH3TC2, COL16A1, MEIS1, DCAF12, MED13L, TGFBR2, REEP4, LRATD2, SNX1, MKLN1, UBE2N, G3BP2, ARB2A, ROCK1, DIAPH2, CRIM1, DGKZ, PDE4A, H3-3B, ING5, PCDH11Y, LHX2, HS2ST1, FAM120C, LRP12, RIMS2, SMARCAD1, RAB1A, CAPN7, FOXG1, KDM7A, MIGA1, FOXO3, CNTN3, ADGRA3, ESR1, SIX4, MTOR, HOMER1, C1QL3, ZC3H12C, SORT1, OLFML2B, MCC, CSGALNACT1, SPRED2, EDNRA, PFN2, GRIA3, CCNJ, ZBTB33, MARK1, LUC7L, TACC1, ARAP2, TMEM259, LRRC7, ZNF395, KBTBD8, KLF12, CPEB3, EIF2AK4, KIF3B, ZZZ3, RANBP3, TMEM132B, SP1, DOLPP1, MEGF10, KMT5A, SS18, IGF1, CCDC117, MAPK8IP1
Column: NIHMS323367-supplement-9.xls-miRNA_target-X71
Caption: more positive siRNAs (confirmed hits); Green, genes with <2 positive siRNAs. See Supplementary Tables 2–**8**

Genes (81): ERC2, ELAVL2, CRK, MECP2, EZH1, LNPK, COL5A2, S100A8, GABRB2, PIK3CA, TAFA5, SHROOM4, TACC2, SOX11, MEGF9, CCNE2, SNRK, TIFA, STRN4, HTT, EEPD1, LYPLA2, MAF, FUBP1, WDTC1, RELL1, FAM13A, LBR, IRF9, DLG5, RIMS3, HOXA11, SLC23A2, ZFAND5, CSNK1G2, CDCA7, COL5A1, ZCCHC14, DTX3L, SYPL1, THRB, UBE2NL, SFPQ, FAM81A, GRK6, CEP55, MS4A15, MKLN1, TOB2, CPEB4, JPH3, SLC50A1, KCTD5, MFAP3L, MACF1, SUCO, EPHA8, MBNL1, LANCL1, SP6, MAML3, FRMPD4, STOML1, ORAI3, DKK3, PHACTR4, KCNE3, KLF15, MEPCE, RBBP4, SYNDIG1, FBXO21, RXRA, CASP7, HOXA4, PML, KLK10, LIFR, HAND1, PLEKHA6, FRMPD1
Column: NIHMS323367-supplement-9.xls-miRNA_target-X72
Caption: more positive siRNAs (confirmed hits); Green, genes with <2 positive siRNAs. See Supplementary Tables 2–**8**

Genes (80): KCTD6, TEAD1, BRINP2, JAK1, FAM76B, HAND2, GID8, FURIN, TET2, VASN, KIAA0753, EGR3, HUNK, EVI5L, KLHL28, C2orf42, LARP4, TRAM2, SLC25A34, LDLR, ST8SIA2, TEX261, PNPO, CCNJ, SRSF10, FRS2, COQ2, CHD5, CLVS1, MAP1A, KAT7, SHANK2, YTHDC1, CTHRC1, TLNRD1, CBX2, DNAJC21, SOCS7, MAP3K3, INCENP, PHF21A, TMEM129, MTMR10, CREB5, DUSP5, KPNA1, AGFG2, METTL8, LSM14A, FBXL18, TIAM1, HCN1, RBPMS, MAPKBP1, CROT, COMMD2, SLC12A5, EN2, ZNF655, CDKN1A, SH3PXD2A, RLF, STX5, PRRT3, LMBR1, SEC22B, MCC, SCN5A, RALY, SP3, FAM168B, PAPPA, ERC2, GCC1, MARK4, MED1, KMT2C, PRDM10, DLST, HDAC4
Column: NIHMS323367-supplement-9.xls-miRNA_target-X73
Caption: more positive siRNAs (confirmed hits); Green, genes with <2 positive siRNAs. See Supplementary Tables 2–**8**

Genes (82): SLC16A10, CCDC117, TFG, SLC8A2, DNM1L, KAT6B, HAS2, EHD3, LRTM2, TRANK1, FRZB, TSHR, ING4, MED13, CYTH1, MAPT, PSD2, BRK1, TAOK1, CREBL2, WWC1, MATR3, MGA, MAP1B, KANSL1, NDFIP1, CCNJL, CPEB4, GALNT7, SCAF8, GGNBP2, PLXNA1, IGF2BP1, FYN, ERRFI1, DNAL1, TLN2, EFNB2, LARP4B, GCC2, MNX1, STK4, MYT1L, SLC19A2, CHIC1, THRB, ENAH, ZNF706, HUNK, CRTC2, PHC3, FAR1, COQ10A, SRGAP1, KSR2, MPDZ, SLC25A3, FBXO10, PPM1F, MINAR1, SHC1, RNF24, CUL4A, RGMA, IRAG1, MAST3, TRIO, SIPA1L3, TNKS, FBXL7, KCNK1, RP2, CELSR2, HELZ, HDAC4, MCL1, ZCCHC14, ST8SIA2, CNOT11, MAML3, FAM43A, EXOC5
Column: NIHMS323367-supplement-9.xls-miRNA_target-X74
Caption: more positive siRNAs (confirmed hits); Green, genes with <2 positive siRNAs. See Supplementary Tables 2–**8**

Genes (83): SMARCA4, MAP3K8, NELL2, SRGAP3, MTA1, STRN3, MIGA2, DBNL, ELK1, FBXO33, TNPO1, POGLUT3, KIF20A, SLC24A3, SLC39A10, C2orf68, MEPCE, GLCE, SYT14, LENG8, INHBB, TIPARP, GGT7, DNMT3B, TM9SF3, EXOC5, WSCD1, TCAIM, WWC2, CTSA, MXD1, LCOR, NAMPT, TTYH2, MEIS1, RBM47, MBD6, INTS2, PURB, MTF1, ADGRL1, MAP3K7, HAS3, LSM14B, MALL, FCHO2, PPFIA3, ZNF197, MYT1L, SLC30A4, KMT2A, PRKAR2A, NAALADL2, EID1, KY, RALY, CCND2, HNRNPA3, RGMB, LRATD2, GLIS3, RPS6KA2, CDC14B, MEGF10, IKZF4, GABRB1, CENPO, CRMP1, ENOX2, CREBBP, SLCO4C1, DOCK3, CHMP4B, FOXO4, SCN1B, TCF7, FBXW7, SOX12, RAP1GAP2, TIMM17B, PHF19, HIVEP2, CREB1
Column: NIHMS323367-supplement-9.xls-miRNA_target-X75
Caption: more positive siRNAs (confirmed hits); Green, genes with <2 positive siRNAs. See Supplementary Tables 2–**8**

Genes (78): CSMD1, GARRE1, MAP4, LCORL, HBS1L, SSH2, MVB12B, DPF2, CHRM2, MRFAP1, GLS, FCHSD1, NBEA, LHFPL2, XPO4, CDC42, RHEB, PURB, LRRC55, SCN3B, TEX261, METTL8, RAP2A, WWC3, TIMM22, MTMR8, DUSP5, MAVS, LCA5, RASGRP4, FAM8A1, PPP4R1, SOCS2, NEUROD4, GLYR1, TET3, AGO2, GJC1, GRAMD4, CUL3, MEIS2, MYRIP, MEOX1, KLF13, PHF2, DCC, TNRC6B, FMNL2, ZNF280C, RTF1, ITCH, TIRAP, NAPB, MTMR6, SNX27, SLC6A1, KDSR, MAP1LC3B, ARAP2, GGA2, SLC31A1, FOXQ1, UBE2K, CREBZF, MARCKS, HNRNPK, GAN, IL13RA1, CEP85L, CDH11, SLC35F5, HLTF, FBN1, EPB41, C2orf69, TCF4, ELOVL2, RCE1
Column: NIHMS323367-supplement-9.xls-miRNA_target-X76
Caption: more positive siRNAs (confirmed hits); Green, genes with <2 positive siRNAs. See Supplementary Tables 2–**8**

Genes (78): EFCAB14, KLF3, MGAT4A, MLLT6, PIAS3, FNBP1L, DYRK1A, FRMD4A, RTN1, LIN28A, LIMCH1, MMP16, FEM1C, SNX5, VPS52, THTPA, CDC7, CSNK1G1, RASL10B, NECTIN1, XPO5, C8orf58, NCDN, GRSF1, MGAT1, MTR, EIF2S2, CELF3, HNRNPC, UBN1, LRRC7, GXYLT1, SMAD7, GCLC, CEP170, ST8SIA4, SLITRK3, CHRNB2, NFIB, NLGN1, LOX, TMEM115, SLC39A10, DCTN1, SOX1, GOPC, RUNX1T1, NFAT5, FBN3, ENTPD4, SEMA4C, MTF2, PIP4P1, NAP1L1, FNDC3A, DIPK2A, CDKN1B, MAP1LC3B2, EPC2, HSP90B1, IL17RD, XPR1, FAM13A, TRAPPC8, MEIS1, CXCL14, ST8SIA2, RNF11, CTNND2, MBNL1, ITGA2B, MXD4, GPM6A, TGFBR2, PSME3, FAM91A1, VCL, RAVER2
Column: NIHMS323367-supplement-9.xls-miRNA_target-X77
Caption: more positive siRNAs (confirmed hits); Green, genes with <2 positive siRNAs. See Supplementary Tables 2–**8**

Genes (81): NPAS2, EPS8, EBF1, MRC2, TIAM2, NFIX, USP46, MIPOL1, TP53INP2, RAP1A, CCN2, NIPA2, CUL3, FRY, MTF1, NAV1, RNF38, LAMP1, EIF5, KMT2E, DCAF16, FBXO11, FAM219A, HSPD1, SNRK, HNRNPF, GNG2, PSD3, DEDD, CSNK1G3, VAPB, THAP6, DESI2, FAT3, ARK2C, SYNGAP1, WNK3, FERMT2, SLC38A12, CHST1, LIN28B, E2F2, GDA, JCAD, GPC4, YIF1B, DSTYK, NLGN3, MSL2, GLYR1, CYBRD1, YY1, MAF, MYO1B, NDFIP1, SP1, PURB, NTF3, CEMIP, MAP1A, HDLBP, IPO7, EOMES, MBNL2, JAKMIP2, PIP4P1, SDHC, GTPBP1, RUFY3, SOX11, CDCA4, MAP3K3, SEMA6A, SOX5, FUBP3, CEP57, FNDC3B, CAPN15, CDON, YES1, GPM6B
Column: NIHMS323367-supplement-9.xls-miRNA_target-X78
Caption: more positive siRNAs (confirmed hits); Green, genes with <2 positive siRNAs. See Supplementary Tables 2–**8**

Genes (80): TP53INP2, RAB22A, LRRC7, ZBTB7A, FOXK1, SYN2, CTDSPL, SH3TC2, SYNPO2L, MTMR12, TMEM250, TRIM2, HERC2, KCNJ14, MINDY2, NEGR1, SENP5, GRM1, RAP1B, FKBP5, SSX2IP, GABRA1, TMEM151A, MGAT4B, RORB, G2E3, JUND, SOBP, CYP26B1, UBASH3B, ERLIN2, NCALD, MOB3A, CHAF1A, EDA, LARP1, CREBRF, NR3C2, DENND1A, ZDHHC2, CX3CL1, MBNL1, MTMR14, OSBPL6, NAP1L5, E2F5, CDR2, NPTX1, MTPN, ELAVL2, SPOCK1, KLF10, SETD3, MAP4K4, WWP1, CIT, SOX11, ERBB4, ZNF536, SACS, MAP3K3, GPBP1, VAV3, SERPINE1, CDK6, CYLD, NDFIP1, GLI2, GRB10, HBEGF, HS2ST1, ITGA10, FGF7, NRIP3, UBP1, NCK2, ZC3H4, FURIN, FBXO28, RAB11FIP5
Column: NIHMS323367-supplement-9.xls-miRNA_target-X79
Caption: more positive siRNAs (confirmed hits); Green, genes with <2 positive siRNAs. See Supplementary Tables 2–**8**

Genes (73): ITGB8, LCORL, ST8SIA3, ZHX3, ZCCHC3, CDR2L, DBN1, CLCN6, VPS39, MAP1LC3B, NMNAT2, CTTNBP2NL, LPGAT1, MYH10, EYA1, FOXN2, SOX5, GOLGA4, CEP68, UNKL, MYT1, RRP15, INTS15, KANK4, FAM78A, DCAF7, HERPUD2, GPC4, FXR2, HIPK1, CAB39, RBMS3, SRSF7, NUFIP2, METAP1, PAIP1, CHD5, MPP2, SALL1, DGCR8, DAZAP2, TCAP, ZCCHC14, RAB5C, UFM1, WNK1, EGR3, SERTAD4, TBKBP1, NFIB, RELCH, PAN3, IKZF2, TACC1, TTYH2, EDA, CXXC1, GLS, MAP4K2, SYT14, MTMR3, GRM7, OTUD3, SIN3A, ELL2, GRIN2A, ZNF609, RIMKLA, RASD2, NUDT10, NAPRT, KAT6A, SRSF1
Column: NIHMS323367-supplement-9.xls-miRNA_target-X80
Caption: more positive siRNAs (confirmed hits); Green, genes with <2 positive siRNAs. See Supplementary Tables 2–**8**

Genes (74): PALM2AKAP2, RIMS4, NCAN, PAPOLA, SOX6, GABBR2, XRN1, CYFIP1, NFYB, SLC17A7, ZFP36L2, PAN3, TDG, FLOT2, SH3BP2, NMT2, SHANK3, SAMD12, KDM6A, EML1, MAP4K4, CACNB1, MAGI1, SAT1, CHD9, SLC1A2, NCOA7, DCBLD2, NBEA, JARID2, PFKFB3, NUFIP2, TFAP2B, HIPK1, CLOCK, FERMT2, TCHP, CUL3, NHSL3, KCNIP3, CHFR, TUB, MBD6, EEA1, NUDT11, HNRNPF, KAT6B, ADGRG2, UST, CARNMT1, EIF4E, TMT1A, FRMD4A, TAF5L, LEPROT, MYO10, NALF2, DCTN4, FAT3, DHX40, ZNF618, GPR88, VWA3A, GRB10, STAMBP, RABGAP1, NAV2, IL6R, GRSF1, RPRD1A, MAPRE2, CDYL, RELB, ZNF148
Column: NIHMS323367-supplement-9.xls-miRNA_target-X81
Caption: more positive siRNAs (confirmed hits); Green, genes with <2 positive siRNAs. See Supplementary Tables 2–**8**

Genes (77): NDUFA8, FBXO41, PCGF5, KCTD13, FRMD4B, FNBP1L, MAPK1IP1L, HNRNPU, SEMA3F, HMGB3, HELZ, SLC6A6, UPF2, KIF1B, ENAH, SLC23A3, ZNF275, NCOA6, CHD1, ZNRF1, RNF20, FNDC5, KDM3A, TNRC6B, CALU, RCOR1, PFN2, CHIC2, LIN7C, DIAPH1, GREB1, MCFD2, NOL4, NAMPT, CYP51A1, FOXJ1, LRIG2, TANC2, FHIP1B, UVRAG, DCP2, SLC38A1, PAPOLB, YWHAE, FOSB, MEX3A, KLF3, CLTC, NAALADL2, ZNF618, PAPPA, RNF121, MET, NOVA1, SHE, TLN1, PBRM1, SLC25A16, NR4A2, UTY, TLK2, ZNF217, DCUN1D1, GCC1, OLIG2, EIF5A2, EEF2K, CUL5, MDFIC, TCERG1L, NDST1, SV2A, ONECUT2, TMEM245, HIPK3, GRHL1, CHIC1
Column: NIHMS323367-supplement-9.xls-miRNA_target-X82
Caption: more positive siRNAs (confirmed hits); Green, genes with <2 positive siRNAs. See Supplementary Tables 2–**8**

Genes (75): THSD7B, GREM2, TENT5C, PCOLCE, PEX5L, DIAPH2, KDM6B, DERL2, MRTFB, LRIG3, GRHL2, ANO3, TCF12, SLC38A2, OLA1, FOXF1, TSPAN9, ELL2, DDX6, PDE11A, OLFM1, SEMA6A, ZNRF1, KDM7A, NOTUM, ZNF704, SLC25A1, NEDD4L, PACRG, PDCD4, KTN1, FOXJ3, CHD2, CMPK1, HNRNPUL2, HSPA2, ZFP36L1, DCAF7, PIK3C2A, MAPK4, EIF4G2, HIVEP1, RGS4, KHSRP, CAMSAP1, GGA2, ZIC3, FOXJ2, CIC, SMAD3, RNF138, AIF1L, NAP1L5, FRK, TEAD1, CYP26B1, SLC16A12, TMEM127, ZNF618, SLC6A17, CHSY1, ZDHHC8, OPCML, KLHDC3, DAZL, METAP1, FHOD3, GAB2, RRAS2, NKX2-2, HMGA2, EPB41L1, IER2, MGAT3, VAMP3
Column: NIHMS323367-supplement-9.xls-miRNA_target-X83
Caption: more positive siRNAs (confirmed hits); Green, genes with <2 positive siRNAs. See Supplementary Tables 2–**8**

Genes (74): TCF4, ELF4, GIGYF2, NCS1, SGCD, ELMOD1, CACFD1, MRTFB, SMOC1, DICER1, PCSK1, FRYL, TNC, OTUD7B, SLC7A6, CIT, KLK10, YTHDC1, CILP2, ZYG11B, MIEF1, LIN54, PDLIM5, SIM2, EPHB2, CITED2, DENND1A, FOXN3, HOXC8, OSBPL8, NSG1, MMD, SLC46A1, TGFBR2, GCC2, GRIN2A, GRM5, NOVA2, IGSF11, FLRT3, CNIH1, IFFO1, C2CD5, PITPNB, NPAS4, DBX2, RREB1, ZMYM2, MAP3K1, HNF1B, NBR1, MMGT1, ONECUT2, PDCD6, RNF24, KALRN, NCKAP1, HNRNPU, MAFF, DLGAP2, FBXO33, KCMF1, CAPRIN1, TNRC18, XKR4, SLC6A8, PCDH8, NEK4, PFN2, ZSCAN25, MAT2A, FRMD4A, WASL, ZFAND3
Column: NIHMS323367-supplement-9.xls-miRNA_target-X84
Caption: more positive siRNAs (confirmed hits); Green, genes with <2 positive siRNAs. See Supplementary Tables 2–**8**

Paper: PMC3229641 (part 3 of 6)
